Paper: PMC9486558
Source: Rummagene, which extracts columns of genes from supplementary tables. Genes are given as human symbols even where the study used another organism, and not in the table's order.

Column: main.nxml--Gene
Caption: common acute and late (two-years after radiotherapy) side-effects in the cohort: erythema and atrophy (**Table 2**)  Selected SNPs in circadian genes. For SNPs selected from GWAS studies we also show associated odds ratio for morningness, plus p-valuePER3CLOCKNOCTVAMP3PER2(120kb upstream)RASD1HCRTR2
Genes (7): CLOCK NOCT RASD1 HCRTR2 PER2 VAMP3 PER3
